Paper: PMC9125906
Gene lists read by software from the paper's tables and supplementary files (Rummagene). Names were converted to human gene symbols, whatever the organism studied; row order is not kept.

Column: 13075_2022_2801_MOESM1_ESM.xlsx-Table_S1-TABLE_S1_Mass_Spectrometry_Protein_Identification
Caption: addition boosted the protein identification by 28%. Two hundred and seventy-nine (279) proteins (Table S**1**)  Additional file 1: Table S1. Mass Spectrometry Protein Identification. Table S2. Pairwise differential expression analysis
Genes (193): A1BG, A2M, ADIPOQ, AFM, AGT, AHSG, ALB, AMBP, ANG, APCS, APOA1, APOA2, APOA4, APOB, APOC1, APOC3, APOC4, APOD, APOE, APOF, APOH, APOL1, APOM, ATRN, AZGP1, B2M, BCHE, BTD, C1QA, C1QB, C1QC, C1R, C1RL, C1S, C2, C3, C4B, C4BPA, C4BPB, C5, C6, C7, C8A, C8B, C8G, C9, CA1, CCDC40, CD14, CD44, CD5L, CDH5, CFB, CFD, CFH, CFHR1, CFHR2, CFHR3, CFHR4, CFHR5, CFI, CFP, CLEC3B, CLU, CNDP1, COLEC11, COMP, CP, CPB2, CPN1, CPN2, CRISP3, CRP, CRTAC1, CST3, DBH, ECM1, EFEMP1, F10, F11, F12, F13A1, F13B, F2, F5, F7, F9, FBLN1, FBN1, FCGBP, FCGR3A, FCN3, FETUB, FGA, FN1, GC, GP1BA, GP5, GPLD1, GPX3, HABP2, HBB, HBD, HGFAC, HP, HPR, HPX, HRG, ICAM2, IGF2, IGFALS, IGFBP3, IGL, ITIH1, ITIH2, ITIH3, ITIH4, KHSRP, KLKB1, KNG1, LBP, LCAT, LCP1, LDHB, LGALS3BP, LOC102724971, LPA, LRG1, LUM, LYVE1, LYZ, MASP1, MASP2, MBL2, MCCC2, MINPP1, MMRN1, MST1, NCAM1, OMD, ORM1, ORM2, PEPD, PF4, PF4V1, PGLYRP2, PI16, PLG, PLTP, PON1, PON3, PPBP, PRDX2, PRG4, PROC, PROCR, PROS1, PROZ, PTGDS, PZP, QSOX1, RBP4, S100A9, SAA1, SAA2, SAA2-SAA4, SELENOP, SELL, SERPINA1, SERPINA10, SERPINA3, SERPINA4, SERPINA5, SERPINA6, SERPINA7, SERPINC1, SERPIND1, SERPINF1, SERPINF2, SERPING1, SHANK1, SHBG, SPARC, SRGN, TF, TFRC, TGFBI, TTR, VASN, VCL, VNN1, VTN, VWF

Column: 13075_2022_2801_MOESM1_ESM.xlsx-Table_S2-TABLE_S2_Pairwise_differential_expression_analysis
Genes (8): ADIPOQ, CRP, CRTAC1, FBN1, KHSRP, LYZ, PTGDS, S100A9
